Paper: PMC9968345 (part 3 of 3)
Source: Rummagene, which extracts columns of genes from supplementary tables. Genes are given as human symbols even where the study used another organism, and not in the table's order.

Column: 41467_2023_36790_MOESM3_ESM.xlsx-SupplementaryTable-S1-V139
Caption: cells, such as lymphocytes, macrophages, microglial cells, dendritic cells, neurons, and others (Supplementary Data **1)**  Supplementary Data 1
Genes (8): TGM2, SWAP70, NDUFB3, HLA-G, CXCL16, H3C14, EGFL6, CAND2

Column: 41467_2023_36790_MOESM3_ESM.xlsx-SupplementaryTable-S1-V140
Caption: cells, such as lymphocytes, macrophages, microglial cells, dendritic cells, neurons, and others (Supplementary Data **1)**  Supplementary Data 1
Genes (8): CD52, ADRB2, H4C15, IL1B, RRAS2, SUMO3, PECAM1, CAPN5

Column: 41467_2023_36790_MOESM3_ESM.xlsx-SupplementaryTable-S1-V141
Caption: cells, such as lymphocytes, macrophages, microglial cells, dendritic cells, neurons, and others (Supplementary Data **1)**  Supplementary Data 1
Genes (8): CD302, CAPN6, RAB30, EGR2, SPON1, H4C16, CRIP2, PSAP

Column: 41467_2023_36790_MOESM3_ESM.xlsx-SupplementaryTable-S1-Unnamed_141
Caption: cells, such as lymphocytes, macrophages, microglial cells, dendritic cells, neurons, and others (Supplementary Data **1)**  Supplementary Data 1
Genes (8): CORO1A, CAPNS2, CXXC5, FKBP1A, CD27, SPI1, CD200, HOXD1

Column: 41467_2023_36790_MOESM3_ESM.xlsx-SupplementaryTable-S1-Unnamed_142
Caption: cells, such as lymphocytes, macrophages, microglial cells, dendritic cells, neurons, and others (Supplementary Data **1)**  Supplementary Data 1
Genes (6): HS3ST1, PCMT1, CARHSP1, ELK3, PNISR, ITPR2

Column: 41467_2023_36790_MOESM3_ESM.xlsx-SupplementaryTable-S1-Unnamed_143
Caption: cells, such as lymphocytes, macrophages, microglial cells, dendritic cells, neurons, and others (Supplementary Data **1)**  Supplementary Data 1
Genes (6): RUNX1, CAVIN1, IGSF8, GNG3, LAMP1, CARNS1

Column: 41467_2023_36790_MOESM3_ESM.xlsx-SupplementaryTable-S1-Unnamed_144
Caption: cells, such as lymphocytes, macrophages, microglial cells, dendritic cells, neurons, and others (Supplementary Data **1)**  Supplementary Data 1
Genes (6): CASKIN2, INPP5D, IL17RB, SPARC, STX7, CD63

Column: 41467_2023_36790_MOESM3_ESM.xlsx-SupplementaryTable-S1-Unnamed_145
Caption: cells, such as lymphocytes, macrophages, microglial cells, dendritic cells, neurons, and others (Supplementary Data **1)**  Supplementary Data 1
Genes (6): STOM, CASR, GPD1, FYB1, SP110, INF2

Column: 41467_2023_36790_MOESM3_ESM.xlsx-SupplementaryTable-S1-Unnamed_146
Caption: cells, such as lymphocytes, macrophages, microglial cells, dendritic cells, neurons, and others (Supplementary Data **1)**  Supplementary Data 1
Genes (6): PARP1, A2M, ODAD1, INSC, RTN4, OLR1

Column: 41467_2023_36790_MOESM3_ESM.xlsx-SupplementaryTable-S1-Unnamed_147
Caption: cells, such as lymphocytes, macrophages, microglial cells, dendritic cells, neurons, and others (Supplementary Data **1)**  Supplementary Data 1
Genes (6): EAF2, CCDC13, BCAM, BCAP31, SMAP2, ITGAD

Column: 41467_2023_36790_MOESM3_ESM.xlsx-SupplementaryTable-S1-Unnamed_148
Caption: cells, such as lymphocytes, macrophages, microglial cells, dendritic cells, neurons, and others (Supplementary Data **1)**  Supplementary Data 1
Genes (6): CCDC74A, ITM2A, CXCL8, STAB1, UBE2I, ITGB4

Column: 41467_2023_36790_MOESM3_ESM.xlsx-SupplementaryTable-S1-Unnamed_149
Caption: cells, such as lymphocytes, macrophages, microglial cells, dendritic cells, neurons, and others (Supplementary Data **1)**  Supplementary Data 1
Genes (6): ITPK1, ATP6AP2, MT2A, TFEC, CCDC74B, TIMELESS

Column: 41467_2023_36790_MOESM3_ESM.xlsx-SupplementaryTable-S1-Unnamed_150
Caption: cells, such as lymphocytes, macrophages, microglial cells, dendritic cells, neurons, and others (Supplementary Data **1)**  Supplementary Data 1
Genes (6): COX5A, JAKMIP3, N4BP3, HCK, CCL11, TAGLN2

Column: 41467_2023_36790_MOESM3_ESM.xlsx-SupplementaryTable-S1-Unnamed_151
Caption: cells, such as lymphocytes, macrophages, microglial cells, dendritic cells, neurons, and others (Supplementary Data **1)**  Supplementary Data 1
Genes (6): CCNA2, DCLRE1C, JOSD2, MS4A6A, IFI6, FTH1

Column: 41467_2023_36790_MOESM3_ESM.xlsx-SupplementaryTable-S1-Unnamed_152
Caption: cells, such as lymphocytes, macrophages, microglial cells, dendritic cells, neurons, and others (Supplementary Data **1)**  Supplementary Data 1
Genes (6): IL1B, JPH1, CLEC7A, CD69, IFITM2, CCNB1

Column: 41467_2023_36790_MOESM3_ESM.xlsx-SupplementaryTable-S1-Unnamed_153
Caption: cells, such as lymphocytes, macrophages, microglial cells, dendritic cells, neurons, and others (Supplementary Data **1)**  Supplementary Data 1
Genes (6): CD164, KCTD13, GPR183, IL10RA, PPFIBP1, CD302

Column: 41467_2023_36790_MOESM3_ESM.xlsx-SupplementaryTable-S1-Unnamed_154
Caption: cells, such as lymphocytes, macrophages, microglial cells, dendritic cells, neurons, and others (Supplementary Data **1)**  Supplementary Data 1
Genes (5): IFITM1, KIAA0930, CD70, NIBAN3, ERP29

Column: 41467_2023_36790_MOESM3_ESM.xlsx-SupplementaryTable-S1-Unnamed_155
Caption: cells, such as lymphocytes, macrophages, microglial cells, dendritic cells, neurons, and others (Supplementary Data **1)**  Supplementary Data 1
Genes (5): KIF13B, BCL11A, CD9, UQCR10, CCL21

Column: 41467_2023_36790_MOESM3_ESM.xlsx-SupplementaryTable-S1-Unnamed_156
Caption: cells, such as lymphocytes, macrophages, microglial cells, dendritic cells, neurons, and others (Supplementary Data **1)**  Supplementary Data 1
Genes (5): SNX3, FCMR, MYL12A, CDC20, KIF5A

Column: 41467_2023_36790_MOESM3_ESM.xlsx-SupplementaryTable-S1-Unnamed_157
Caption: cells, such as lymphocytes, macrophages, microglial cells, dendritic cells, neurons, and others (Supplementary Data **1)**  Supplementary Data 1
Genes (5): S100A16, CDC25C, ATP6V0C, CD24, KIF6

Column: 41467_2023_36790_MOESM3_ESM.xlsx-SupplementaryTable-S1-Unnamed_158
Caption: cells, such as lymphocytes, macrophages, microglial cells, dendritic cells, neurons, and others (Supplementary Data **1)**  Supplementary Data 1
Genes (5): CDC37L1, CTHRC1, KLK6, COX8A, CD40

Column: 41467_2023_36790_MOESM3_ESM.xlsx-SupplementaryTable-S1-Unnamed_159
Caption: cells, such as lymphocytes, macrophages, microglial cells, dendritic cells, neurons, and others (Supplementary Data **1)**  Supplementary Data 1
Genes (5): ATP6V0E1, LARP6, KLF4, CDC42EP2, TLR10

Column: 41467_2023_36790_MOESM3_ESM.xlsx-SupplementaryTable-S1-Unnamed_160
Caption: cells, such as lymphocytes, macrophages, microglial cells, dendritic cells, neurons, and others (Supplementary Data **1)**  Supplementary Data 1
Genes (5): HLA-C, CDC45, FXYD5, LCTL, MARCHF1

Column: 41467_2023_36790_MOESM9_ESM.xlsx-SUPFIG9-Unnamed_3
Genes (124): SNX10, SPDYE1, GET4, BLVRA, JAZF1, COA1, CHST12, GSDME, ELMO1, CHLSN, DAGLB, PSMG3, VPS41, TNRC18, MRPL32, STK17A, MPLKIP, ZNRF2, STARD3NL, BBS9, GPNMB, INMT, NUDCD3, HIBADH, ZFAND2A, CRPPA, TRA2A, CCZ1, KLHL7, MAFK, ZNF12, AP5Z1, PDGFA, YKT6, URGCP, C7orf25, CYTH3, NUDT1, SEPTIN7, INTS1, AIMP2, FKBP9, AHR, FSCN1, RP9, HNRNPA2B1, BZW2, MACC1, DBNL, HYCC1, MRPS24, OSBPL3, USP42, ITGB8, TTYH3, MMD2, LSM5, C1GALT1, WIPI2, ANLN, EIF3B, AEBP1, KBTBD2, BRAT1, DDX56, COXFA4, MIOS, AGMO, RBAK, CDK13, GNA12, ETV1, WIPF3, SNX8, SP4, RAC1, TOMM7, NOD1, FAM220A, SCRN1, INHBA, CCDC126, KDELR2, MICALL2, MINDY4, ACTB, RALA, YAE1, TMEM106B, RNF216, ZDHHC4, EIF2AK1, POLM, HERPUD2, NUP42, NFE2L3, IQCE, ABCB5, ANKMY2, INTS15, PMS2, PRKAR1B, FKBP14, PHF14, ARL4A, GGCT, TAX1BP1, SKAP2, CCZ1B, AVL9, GLI3, UBE2D4, DGKB, AQP1, CYCS, FOXK1, TSPAN13, COX19, MALSU1, FAM20C, POLR1F, TMED4, SNX13, CBX3

Column: 41467_2023_36790_MOESM9_ESM.xlsx-SUPFIG10-Unnamed_6
Genes (1779): KEAP1, OPA3, FAM32A, ZNF791, NSUN6, PRTFDC1, TRIM61, UBE2W, FRMD4A, DRAP1, TIMM8B, ROBO1, VAMP3, RBBP5, BCL7B, MRPL17, VPS51, GNB4, RPL37, RNF149, EEIG2, ZNF485, CLPP, DNAAF4, C6orf136, B9D1, FLAD1, FABP7, TOB1, TBL2, ADIPOR1, KLHDC8A, TRIR, EPC1, ATP2B4, DCTD, TINAGL1, DHPS, HIF3A, ATF6B, PRKCZ, PUSL1, CGGBP1, DGKI, CWC15, PRRC2A, ZNF747, DNAJC4, FUT4, TRMT13, ZC3H6, TFPI, ZNF564, KATNA1, ASL, SCAMP3, MRPS9, ZBTB48, TNFSF14, PAG1, ARHGEF26, RFTN2, DNAJC21, RBM4B, BMS1, HEY1, ATP5MC1, DNAJC30, ZNF236, CDHR3, B2M, MED17, DIPK2A, NIT2, EXOSC10, ZNF829, EIF2S2, PRKAA1, CCDC150, RBM39, TRMT112, ZBTB9, AGPAT1, SLC33A1, RDX, STAM, PCNP, MALL, SEPTIN10, BUD23, UBN2, EPN2, SLC24A5, CTXN1, SLC35F1, NAMPT, AIMP1, ZNF785, ECHDC1, DPH5, TRIM26, ZNF529, MAML2, ZNF32, SAP30, PHACTR4, LSM10, ERGIC3, STIM1, RASGRP4, MTMR2, NUDT22, DUT, RDH10, PRPF38B, RB1CC1, TRMT2A, SLC66A2, DIXDC1, GANAB, KDM2A, PRR11, ENTREP3, SPDYE8, ZNF793, KHDRBS1, ATP6V1E1, PIGU, RBM14-RBM4, EXOC4, P2RY11, RLF, ZNF114, RTCA, ANKRD13D, PRMT6, MPIG6B, ATP8B2, MTHFD1L, MKRN1, TRMT11, NWD1, DHRS7B, ZNRD2, ZNF33A, PKN1, DGKE, TMPRSS5, B3GAT3, ZNF426, ZBED6, UPF2, WDR17, CADM2, TMEM223, RERE, MCOLN1, SUB1, URB1, SNTG1, AHDC1, SKI, PAXBP1, ABRACL, SEMA6D, UBE2J2, ATOSA, MCF2L2, TCTN1, CTSD, ZBTB41, ELOC, FUT2, NUS1, ETFDH, PODXL, ZNF266, AKIRIN1, KAT8, CRB1, VXN, TMEM167B, HMGA1, ZNF654, PPFIA3, STX4, ELAVL3, PDK2, NCK2, PHC2, ICAM4, ITGAV, LONRF2, ZNF33B, MYO9A, ARL2, NUDT5, LIMS3, ISG15, RPS18, GPR108, PIK3CD, SULT1A3, NDUFS5, MRPL15, PXMP4, GADD45GIP1, ADH4, FBN3, LAMP3, COPS5, CAMTA1, EFEMP2, USP18, SERP1, POLB, NEK1, ZNF652, FBXO17, DFFB, UACA, AKAP7, TRIM37, UBXN1, DGCR8, RRS1, ZNF790, SEPTIN5, ATP5IF1, PANX1, AURKAIP1, BMP8B, CFL1, ZNF629, RER1, NKAIN1, CHCHD5, RAB3D, AKAP10, ZNF763, TAB2, MARCHF2, ASRGL1, TMEM134, ASPH, SVIL, MGAT4A, SULT2A1, SLC44A4, PTS, COPS2, EIF3F, SLC1A6, DACT3, TMEM9, NFASC, PEX10, CITED2, PLEKHG1, DGCR2, PDIA3, TBX1, SLC35A3, MANEAL, IFNGR2, ADAT2, NAF1, PC, DNAJC19, MISO1, PRR14, ZNF566, AGO4, RAD23A, CELF2, ERRFI1, ZNF639, NUDT3, MAP2K3, DGCR6, MARCHF8, SPECC1, SLC50A1, CLN6, F2RL3, CBFA2T2, PLCL1, DNASE2, SESN3, RPL7, TM2D2, PARK7, MTOR, ZFP82, EIF3K, RNF207, NOL9, C6orf47, UBE2Q1, KLHL21, KANK3, EEF1G, NCOA7, UNC50, CPNE1, APBB1, DNAJB1, ATG2A, ULK2, IRF3, GPR137, GABPB1, AMOTL1, DMXL2, SIPA1L3, ANKRD49, SHPRH, NFS1, ICAM1, MYO5C, CUBN, XKR9, PDLIM5, EIF4H, DMWD, MRPL49, TRPM4, DPF2, RBM12, CHRNB2, CBLL1, WAC, UBE2Z, RABGEF1, MRPS28, TRIT1, HEXA, PRXL2B, FBXO30, SERINC2, ATP6V1H, DCHS1, FAM110B, RPLP1, SHC4, FADS2, RAPGEF2, RANBP1, TECR, ATP5F1C, PHYH, DNAJC10, HYPK, CRCP, PRDX2, IFNAR2, NPHP4, NME2, RAP1GDS1, TIAM1, PGD, LAMA4, PPP1R18, SNIP1, TAF12, RNPC3, UCHL5, EIF3G, SPG11, DENND1B, RPS11, SLC45A1, OTUB1, RNF112, TMEM45A, COMT, NCKAP1, ZNF414, COL16A1, DNAJB14, ZNF561, PLCB3, FAM171A1, DCUN1D1, FAM13A, PUM1, MRPS12, ASF1B, ZC3H4, RAB42, HSF2, STK17B, EXTL2, DCTPP1, HPS3, SCRG1, SKIC2, MCM9, STX12, CLK2, RASSF4, CYTH2, FTL, FUT1, SSU72, BSCL2, WDR83OS, PPP1CA, DNHD1, CACNA1A, CCN2, CRYBG3, ATP5PO, GRIK3, TP53INP2, PHF13, IL17RA, CD151, NOC2L, RTN3, GDAP1, TIMM44, VPS52, RAB18, ARMC1, PHRF1, CCNL2, ZC3H12C, SHMT1, REPS1, ESRRA, RTBDN, TBPL1, RING1, ITGAL, ORMDL1, ZNF717, ECSIT, ROMO1, WDR91, BCAP29, ZC3H15, CYREN, DDX39A, PPTC7, PARL, ADH5, AHI1, HEBP2, ZNF260, ZNF333, DAND5, OLFM2, NDUFA11, ZC3HAV1, CERS4, USP22, FBRS, CD320, AK2, SENP2, QTRT1, ALDH2, BBS1, PBX2, RPS28, GPR83, MFAP1, STX11, DHX36, CALR, AGBL3, NDRG3, ZBTB35, ZFPL1, FDXACB1, PLAT, HACL2, SFMBT2, HSPE1-MOB4, FLRT1, VKORC1, COL11A1, ZBTB8B, TRIM24, PHACTR2, ZBTB3, HIPK2, FKRP, TTC33, CRISPLD1, NKAIN3, SMARCAD1, LRRN4CL, KCNN3, PPP1R15B, CLCN2, EVI5L, LAMTOR3, TRDMT1, SLA2, REV1, TMEM70, CWF19L2, JCAD, FSIP2, ELMOD1, PPM1E, WHR1, SNX15, LIPT1, SAMD5, CHST10, EIF3J, ODAD1, COMMD2, ENO1, TPP1, PGAP1, SMARCA4, MAP2K5, TSSC4, ATAT1, MRPL27, AP5B1, ATAD3C, HECA, BEND7, KIF5B, UBL5, ZNF177, CUTA, TRPM7, IL18, TPRG1L, TMEM258, ZNF48, NFKBIB, ABCF1, RRM1, ARVCF, STIP1, RBM14, C7, CHCHD7, SLC28A2, CAMK1D, ZNF850, ACTN4, INPP1, USP13, RXRB, AP2A1, ARHGAP20, DPM3, DCBLD2, B3GNT5, SAMHD1, INPP5B, TEKT2, BCL2L11, IKBKB, LRFN4, SENP7, BRD2, STK40, IFI6, SBSPON, USE1, PNMA8A, NADK, INTS12, HSD3B7, EIF1AD, FIBP, RO60, SLC39A7, GBA1, NOX4, DNMT1, SLC35B1, BLOC1S6, PPID, XAB2, EIF4E, ENPP1, NXF1, FUS, NRP1, POGLUT3, RIC8A, HSPA1B, TMEM50B, SRCAP, SLC1A3, ZNF559-ZNF177, ZNF136, KIAA1549, ZNF345, RPP38, ZNF74, TAF13, SERF2, POLR1G, FXR1, TMA16, SCAF4, NDUFB5, ARHGAP35, TXNL4A, STAT1, PMVK, RRP8, GSTCD, TAF3, MAP2K7, NOTCH4, CD2BP2, GJA1, NSUN3, BPNT2, FBXO8, CLDND1, CABP4, OR51E2, DUS3L, AKAP8, INPP4A, ELOF1, GNB1, IDO1, HIRA, KCNAB1, STX7, ZBTB11, SNRNP70, SNAPC2, B4GALNT4, ARHGAP42, SUV39H2, DHX40, UBXN2B, CSGALNACT2, FDPS, OSBPL5, SLC37A3, HNRNPL, MAGEF1, JUNB, DONSON, AMACR, GNB5, PTAFR, MRPS18B, MYO9B, TASOR2, GCDH, SAMD4B, TMEM179B, AKR1B10, BIRC2, SETD1A, BDH2, USP8, PPA2, EXPH5, CYP4F11, SEPHS1, RAB27A, SPRED3, BKGD, MBTD1, ASF1A, PPP3CA, ZNF92, ARIH1, RPL22, CORO2B, SARS2, CFAP300, LRRC49, ABHD11, PPIE, SPHK2, TMEM80, PPP1R15A, SUPT4H1, HLTF, DENND2A, MACF1, S100PBP, ZNF569, RNASEH2A, PHF1, CDC73, GATM, SMPD1, FHIP1B, SPOP, PFKFB3, AIRIM, LSM2, MTA2, ARFGEF1, SLC39A10, ALDH16A1, STMP1, ANP32A, RMND1, AIG1, GYG1, ZNF558, SAMD14, KIN, AASDHPPT, MAST1, NRM, MRPL23, PTPRK, MFN1, DUSP19, TGIF2, NEIL3, ACAT1, SLC30A4, NFIX, MAN2B1, ASPM, TMEM183A, SLC3A2, BACH1, ANKRD40CL, TMEM140, ZNF709, FADS1, CRX, EHD1, ZC3H12D, GALK2, GART, CALM3, ZNF557, TMEM236, SPTBN2, KLHL22, RPP21, DHX34, ATP11B, WASF2, KBTBD3, TPST1, SCAF8, SIGIRR, OSMR, FAM171B, PIP4K2A, IQCC, CEP44, IER2, ARHGAP21, CNIH2, DAPP1, DAGLA, YIF1A, TALDO1, SORD, SLC25A1, NCDN, GGT7, DDX39B, C1orf216, TRAM1, RHBDL2, GRWD1, LDLR, TSPYL1, RCN3, IMPG2, ADAM9, SNRPE, SFPQ, XYLT2, ARL8A, ILK, BICRA, TAF6L, CDK2AP2, RANBP3, ACOT7, SOX13, KLF6, YEATS2, KRI1, FAM229B, CARD8, BAX, SPPL2A, RPS10, TMCC2, ZMYM6, SLCO5A1, FYN, PRR3, MAP3K11, GUCY1A2, SGK1, DVL1, RBFA, SNF8, C22orf39, CRYZL1, ZNF362, TRAFD1, TAPBP, PPT2, KDELR1, INTS5, KAT7, ARHGEF18, BCAT2, TMEM39B, CCNY, ALG9, OSGEPL1, SMIM29, TARDBP, TMEM160, TOP6BL, TRIM46, ZNF563, KLHL6, SHE, FAM89B, ALKBH7, DVL3, SYNJ1, DBT, MECR, DCUN1D5, AUTS2, HDHD5, SH3RF1, SEPHS2, RGPD6, ZNF37A, ZNF844, IPCEF1, ARL5B, FCGRT, NAP1L5, SF1, TARS1, RIMOC1, HVCN1, CNTN2, DNAJC1, HSPA1A, YTHDF2, TM7SF2, COMMD3-BMI1, TYK2, WDR46, RNF40, PABPC4, UFD1, SMIM12, LTV1, CHD7, EPCIP, EIF5B, TMEFF2, TBC1D23, PPP1R10, MRPL40, SHC1, TXNDC9, PEX2, PRMT1, MTRF1L, ALKBH8, EIF2B5, POLR1B, SCG3, BTG2, MPP7, LZIC, RRAGC, SLC30A7, PTOV1, VDAC3, TSLIG2, PNKP, ANKRD16, CSPP1, DEAF1, GUSB, MOB2, TSC22D2, HSPD1, HUNK, CPLANE1, VPS8, MLLT1, ZNF562, MRPS33, ELK4, ZNF440, DHX16, MAPK6, C1orf122, HCN3, GNB1L, NUCB1, PTP4A2, DMPK, RPS10-NUDT3, NME1, ARHGAP12, PALLD, B3GALT6, PYGO2, RNASEH2C, MTCL2, RPL18, UST, FBXO27, DDAH2, TIMM10B, CUL5, YRDC, FMC1-LUC7L2, RCE1, YME1L1, AADAT, WDTC1, MTPN, DGCR6L, ASB13, GCC2, NAA40, CECR2, MRPL11, RGPD5, MTPAP, STX5, TAP1, HEY2, C1orf159, TRIM25, SMAP2, MSMO1, CALN1, CREB3L2, GABPA, MRPL4, GTF2H4, VIM, TAF1D, NMNAT1, OPRK1, SAPCD1, FNDC5, CCPG1, WDR47, FUT6, NOVA2, LMBRD2, TMEM222, BAK1, PRELP, LEO1, CTSF, ZNF625, YJU2B, MAP3K13, SCAND1, XKR4, RUSC1, RPLP2, AP4E1, GTF2F1, GBE1, MSI2, TTC14, SCYL1, ARL13B, THSD4, ZFP30, ACTL6A, SLX1A, WDR83, BRD4, EID1, HNRNPUL2, CNOT4, SECISBP2L, SESN2, TSLIG1, SYNGAP1, GYS1, NME1-NME2, RIOX2, MCMDC2, BAD, HIVEP2, CCHCR1, UBE2D3, SF3B2, GET3, KLHL12, GLS, SWSAP1, GMPS, VEZF1, CAPN1, VEGFB, MRI1, CARM1, TMEM192, KIAA0408, LATS1, TVP23B, FBN1, KPNA5, DNALI1, PPT1, HNRNPF, TNPO2, DHTKD1, AGA, EFNA1, NKAPD1, CAPS, CSRP1, LRRC56, PARD6G, IL1R1, BAG6, KCNA7, TNNI1, ZNF441, ZNF516, RNF13, ALDH3A2, TMEM41A, OXCT1, ACBD7, TSPAN5, RWDD1, KCTD7, KIAA0319L, PDE7B, HES2, FAM107B, SLC35E2B, ARFIP2, PEX14, SLC1A5, STXBP4, GTF3C6, SBDS, SERINC1, ECH1, ADA2, STX1B, EIF4G1, RNF146, GALNT7, CCS, CALD1, NOP53, CAMSAP2, GPANK1, CHERP, EPHB3, PPP1R9B, AAGAB, ERCC2, SKIDA1, MYO5A, PLEKHA6, FBH1, SEC24B, NPAT, FARSA, BMP8A, SF3A3, EPB41L2, COG5, RGS2, MTFR1, NFATC1, ZNF700, CEP104, TMEM116, TMOD3, CD209, CUL2, TRMT10C, GP1BB, KIFC1, MMP24, FDX1, ZNF20, C2orf15, ZNF25, TRPT1, SDCBP, AHCY, PAQR5, SYPL1, PIGY, TMEM248, PHKG2, RBM17, MAP3K8, SMG8, SF3B5, RTN4R, ZNF317, NDUFB7, ZIC1, SGK3, RPS12, HRAS, SLC9A4, ZNF823, GINM1, GAL3ST3, MRPS15, DTWD1, SELENOW, GSTP1, AGK, SMPDL3A, TYW1, ARL6, PTBP2, SCARF2, ZCCHC17, GLRX2, DNM2, NEU1, TRIM6, FUZ, ZNF559, ERP29, TPM4, PACS1, GRIA4, L3MBTL3, BET1L, HSPE1, HNRNPM, USP28, PIAS1, ZNF433, TET2, SALL3, VGLL3, GMEB1, MRE11, SAE1, HENMT1, C15orf61, TYW1B, RPF2, ZNF771, FNTA, GGH, KIAA1217, CCDC28B, PMS1, ZNF570, NOSIP, KIF21B, DNAJC2, MARCKS, RPL31, PHETA1, SOD1, CCDC85B, MARK2, CHCHD3, ZMYM1, CREM, SOWAHC, TIPE3, SCAF1, ZNF195, HGSNAT, TRAPPC3, KAT6A, CAP1, TSHZ1, COX11, ZFTA, CCDC170, KPTN, AKNAD1, SIRT3, CHRM1, CSMD2, YARS1, HECTD4, ADNP2, BAZ1B, TMEM178B, CLTC, YTHDF3, CDC37, KRTCAP2, PEX3, SYVN1, RAET1E, ZMYM4, LRRC47, HBS1L, HDDC2, TLE3, EIF6, ADORA1, CLIP2, FBXL12, MINDY3, DFFA, ZNHIT2, SART1, PKM, LHFPL3, PARD3, ELAPOR1, PEX5L, TUT1, TMEM213, MNS1, MEAF6, MICAL3, WSB1, SPAG9, ZNF439, SULF1, RTL10, CDC123, VARS2, SRM, GATD1, ZDHHC8, BRME1, SON, MICB, IL6R, HBP1, TMEM68, AIP, RSAD1, PET100, FAM131A, TSPYL4, ASNSD1, ADAMTS10, HADH, CXXC4, SIN3B, IFNAR1, EML3, TEAD2, UBE2T, INAVA, STMN2, CTDSPL2, YIPF2, STX1A, SLC35B4, SLC25A33, AAR2, SNRPD2, ZBTB2, SLC9B2, CDK5RAP1, HOOK2, ZNF585B, RPL34, ELAVL1, POU2AF1, MAP1LC3A, AGO3, SLC26A4, PTPRC, QPCTL, CATSPER2, TCF19, TMOD2, STXBP5, FEM1B, ANKRD44, LIFR, HTRA4, COQ10B, SEC61A2, PEF1, ANKRD40, ZC3H8, EPB41, MSRB2, MFSD2A, VMAC, SELENOT, ADAM15, ZNF22, TNFRSF9, TYW5, GRID2, SPCS3, ZNF527, LRRC59, AP2M1, TRIM68, MARS2, ALG3, PKIA, AKR1B1, EHD2, GOPC, PFN2, WRAP73, KHSRP, SPAG6, TMEM201, EIF2A, DNAJC8, HIBCH, STRN4, MSANTD4, NSMAF, MEIS3, ST6GAL2, MED18, CLCN3, CACNB2, MRPL30, MRPL47, ACBD5, SAMD1, PEX26, STXBP3, ZNF764, PRKDC, GIPC1, ZNF799, ZNF689, SLC47A1, SRPK2, PCMTD1, LIMK1, WDR70, SLC35E1, FLOT1, FRRS1, NAB1, HOOK3, NDUFB2, IPO9, RABIF, CCDC82, CRYAB, CEP85L, GSS, KPNA6, ZNF438, MARCKSL1, CORO1B, UXS1, RAB11B, STX10, ZFAND4, CCDC28A, ZNF281, RELA, CARS1, JRKL, ILF3, WDR76, DDX59, BPGM, SRSF4, WWTR1, TOLLIP, ACAD10, PRPSAP2, IFNGR1, SOX2, PIK3C2B, ZNF420, C3orf38, TBC1D8, PIN1, FAM76A, LY6G5C, BCKDK, BSDC1, OR7D2, DPP3, GULP1, MARCHF1, HTR3B, SLC25A45, ATXN2, MTX1, MMD, VCPIP1, MBNL1, DCDC2B, NDUFA7, C1orf174, CEND1, HSH2D, LY6G5B, RAP2B, RAB39A, MAP7D1, PPFIA4, EPS15L1, PRDX5, GOLGA7, TMEM38A, ST3GAL6, PKIB, RAI14, MAP4K4, DNAJC11, NAP1L4, SH2B3, KLC2, TTC9C, PAPSS1, CLDN5, PITPNM1, H6PD, XRN1, EPHA10, RICTOR, ZMPSTE24, BRAP, VARS1, PPP5C, COMMD3, SDC3, NHSL3, CLSTN1, ZC2HC1A, TRMT1, RGPD3, CARD6, MRPL20, INTS11, ZNF44, CC2D1A, ATAD3A, AP2A2, ZNF668, TTL, PPP1R8, FOXO3B, TAP2, NMT2, FAU, FBXO46, ZNF585A, BRIX1, COX8A, COA5, BRSK2, EHMT2, ITGB1, TMEM234, RFX7, BID, TRIM72, SLC25A23, ILRUN, TRPC4AP, PBXIP1, ANKRD26, MYEF2, PDCL3, ABI1, ULBP1, RAB5IF, SF3B1, POU5F1, ZBTB8A, RNF170, RSU1, HMGCS1, AP3M2, BCL2L13, GDPD1, PPIP5K1, WIZ, NCAM1, PCTP, ZSWIM4, GNL2, MYCBP, EGFL8, NAPA, FKBP2, ATP9B, GNL1, SNRNP40, PDE7A, IL2RA, AKAP1, NSUN5, NAV1, BAMBI, PPIL4, RYBP, PRPF18, PFDN6, DPF1, TBC1D10B, PTN, MTF1, AFF3, TIMM17A, THNSL1, NUAK2, PRKD2, GHR, GPR158, CNOT11, MED25, C1QTNF3, DUOX1, ZNF568, PHB1, FOSB, TMEM123, CISD2, HINT3, SNX7, AGRN, DLGAP4, PANK4, UBE4B, MUS81, C2orf69, ZNF69, PBOV1, ABHD16A, CALML4, LIMS1, SMIM7, C3orf70, MLLT10, CUX2, TRAPPC5, RBM4, OLIG2, IYD, GTF3C3, SDHD, SLC20A1, SNX32, ZUP1, TMEM205, ECT2L, MCCC1, TANGO2, TCEA1, CBR4, PRR12, MFSD6, KIF1B, ZNF443, CALCRL, YIF1B, LAX1, BRAF, KDM5B, PRKCSH, ZNF573, CCDC138, RINT1, ZNF875, COL9A2, WDR74, CHORDC1, RGL2, NRXN2, SASS6, ZNF121, RWDD2B, TMEM100, CNTN3, NCCRP1, ALDH8A1, DCLRE1C, GPM6A, MTMR4, ITIH5, USP16, CUEDC1, C19orf53, U2SURP, ATP6V1G2, SACK1E, MAPK7, TBCK, PTPRU, ZNF560, TFG, TUBE1, DDX60L, ZNF491, OLAH, AP2S1, SH3RF3, ACAP3, ZNF704, DDR1, SLC44A2, OSTC, SRSF1, CFAP298, STAU2, THRAP3, ZNF627, ADPRS, ZC3HAV1L, CLCC1, DDX10, EHHADH, RALY, RSL24D1, PNPLA6, CYB5R1, GPSM2, SASH1, THAP1, ITSN1, ATXN7L1, AKAP8L, MED23, EPB41L1, KCNMB3, SDF4, ABCF3, MAPKAPK5, ZEB1, ABCC5, NELFE, LUC7L2, TM4SF1, ADAR, AP1M1, ERCC1, CTNNBIP1, WDR75, ROBO2, TFB1M, ZNF490, CPE, ZNF646, PCMT1, NET1, PDZRN3, KIF14, DSTYK, DUSP8, RAVER1, SLC25A24, CD81, AKR1D1, NCOA6, TUB, TRIM5, FNIP2, PPP4R2, TMEM11, ATAD3B, UTP18, KLHL24, MRPS23, GPR37L1, C5orf34, HSPA14, SHF, DENND11, FAM76B, MTLN, IL10RB, SIK2, MKS1, FAT3, NACC1, CMSS1, COIL, ICMT, NHSL1, TGS1, MEN1, SLC36A4, CCT8, LTBP3, NCOA2, PUS7, RNH1, DCBLD1, S1PR2, AKAP12, VTA1, LRRN2, DYNLRB1, INSR, PPP1R11, ZBTB10, TXLNA, HMGB2, BRMS1, FRMD8, SLC25A22, RPL13A, H2AZ1, KSR1, TXNRD2, RPL6, PIH1D1, HDAC2, AGO1, MTCL3, GLCE, AMD1, EYA3, THAP3, GOLM2, MOB4, METAP1, NFKBIL1, THBS3, DLAT, APP, EIF3I, NR2F6, SYMPK, ZNF358, ANKRD65, DLD, RPS6KB2, TRAF3IP2, GPR153, MITD1, ITCH, BCLAF1, FTH1, ZC3H11A, RINL, GDI2, REV3L, LUC7L3, LTN1, TRNAU1AP, RNPEP, TMED1, RPS20, NAA25, CPT1C, SRSF8, ZNF461, LYPLA1, SHISA4, ZNF248, PPP1R14B, ESS2, PARP6, TMEM121B, CHID1
